Paper: PMC10704486
Source: Rummagene, which extracts columns of genes from supplementary tables. Genes are given as human symbols even where the study used another organism, and not in the table's order.

Column: Table1.DOCX-0-Name
Caption: Click here for additional data file
Genes (13): ACTB AKT3 APOA1 ATM CEP350 COL19A1 ERC1 GPLD1 PEAK1 PEG3 S100A8 SULT2A1 UBC
